Paper: PMC11836198
Source: Rummagene, which extracts columns of genes from supplementary tables. Genes are given as human symbols even where the study used another organism, and not in the table's order.

Column: research.0618.nxml-Table-Gene
Genes (29): ACACB, ACER3, ACSF3, ARV1, CD36, CHPT1, FAAH, FADS2, GDPD5, GPD1L, GSTM4, HPGD, HSD17B12, HSD17B4, LGMN, LIPA, MBOAT1, MLYCD, MTMR10, NPC1, OSBPL6, PIP4K2C, PRKD2, PTGR1, SMPD2, SOAT1, SRD5A3, TBXAS1, TMEM86B
